Paper: PMC11368788
Source: Rummagene, which extracts columns of genes from supplementary tables. Genes are given as human symbols even where the study used another organism, and not in the table's order.

Column: DataSheet1.docx-0-Antigen
Genes (5): CD68 CYP11A1 CYP17A1 PDGFRA PECAM1
